Paper: PMC8270936
Source: Rummagene, which extracts columns of genes from supplementary tables. Genes are given as human symbols even where the study used another organism, and not in the table's order.

Column: 41467_2021_24451_MOESM3_ESM.xlsx-Fig2-Fig_2d
Genes (10): ABCC8 ACVRL1 CD1A ENG ENO2 KCNJ11 POLR2A POLR2C TRAF3IP2 USO1
